Paper: PMC4618391
Gene lists read by software from the paper's tables and supplementary files (Rummagene). Names were converted to human gene symbols, whatever the organism studied; row order is not kept.

Column: v1.xml-Table_2-Gene
Genes (8): AKT1, ALK, BRAF, EGFR, ERBB2, KRAS, NRAS, PIK3CA
